Paper: PMC9678336
Source: Rummagene, which extracts columns of genes from supplementary tables. Genes are given as human symbols even where the study used another organism, and not in the table's order.

Column: v1.xml-Table_1-Antigen_name
Genes (21): ACAT2 ACTB BDNF BRCA2 COPS4 CTAG1B CTAG2 DRC4 GAPDH MAGEA3 MAPK9 MLANA MUC1 NXF2 PHF3 RHOC RPL3 SOX2 SPAG8 TP53 TSPAN7
